Gene lists read by software from the paper's tables and supplementary files (Rummagene). Names were converted to human gene symbols, whatever the organism studied; row order is not kept.

Genes (2381): TMEM160 NDFIP1 HES7 SDC2 ENPEP ART5 RAMP2 RASL10B MAP2K2 MME AKAP12 KCNMA1 ATP6V0E1 HOXA1 PTN RGL1 RNF115 TUBA1A CPEB1 TCF12 USP7 ATP5ME HSD17B4 CENPF PKP2 TOB1 SPNS1 MARCKS FCN3 RNASE1 ATP6V1F MAFB CDK1 SPARC GBA2 HERC5 APOA1 FREM2 TMEM141 PAWR GOLGA4 GGCT FOSL2 APOA4 KDM6B ANP32A RBM7 TRMT9B CTSV RASIP1 IRX2 ZNF503 SET GRIA3 TGFB1 TMEM132C ERG PMAIP1 MYH9 TBC1D23 CKS1B EPB41L3 RSL1D1 SPTAN1 DMXL1 BTF3 SPINK5 LGALS1 SNRPD1 GLB1 CXXC5 ETV3 ECHDC2 LAMP2 AP1B1 TRIM8 RESF1 PRR9 FUCA2 EMG1 TLE5 VAT1 KIF21A TUBA4A SLC16A1 GNA14 AHNAK SLC3A2 CAVIN2 SGCE WNT5A NFE2L2 GPR83 PMP22 MAN1C1 PHF19 UBE2E3 ACAA2 MTA3 TCN2 CAMKK2 SH3BP5 TMEM204 MPZL1 CCNY AXL MT2A LSM4 TLE4 HOXB6 IGFBP4 MACROH2A1 MRPL20 JUNB TRIB2 ENPP1 ZFHX4 MED13L RPL30 CD99 ALDH1A1 PHLDA2 PPP3CA ZNF468 BZW2 RBM38 STX3 CTTNBP2 IGFBP7 ST3GAL5 PRSS12 PROCR CHORDC1 CKS2 SH2D3C TSPO NAGPA SERPINE2 HSPB8 GLUD1 DUSP4 KLF9 LAMC1 UTRN GNB2 NANOG SOX9 ZIC2 FZD3 KTN1 GRID2 IFITM2 GBX2 UBE2J1 LRBA OAZ2 MIXL1 TUBB4B DYSF PDXDC1 GJA1 RPL19 ZNF600 PRPH CARD8 CNDP2 SNCG BTF3L4 GTF2I SULF2 LGALS3 MBNL2 RPS5 COX7A2 KCTD12 TRPM7 TPRG1L NQO2 SLC2A8 AGTRAP CD24 SERPINB9 EXOC6 TMC6 UTF1 ARL4D LAGE3 TRIML2 SESN3 LAMTOR4 TAC3 ANXA11 BMPR1A ARHGDIB SLC16A10 CXCR4 HIPK3 CD276 CPE FGA CFLAR SEC31A SACK1H COL11A1 CYB5A DCLK1 ELOVL6 STIL TFAP2B POLR1F P3H1 GRIA1 BLCAP RPL11 IFT22 ARMCX3 TMEM98 TUNAR KIAA0040 TLR4 HOXA13 ZCCHC14 SHISA5 LRRC37B PLA2G2A ZMAT3 CENPU GPX7 CXCL14 TNFRSF10B ANKS1A RPL8 MIA2 GGT1 TLN1 DACH1 RAB31 DNAJC19 FGF4 CLSPN SLIT2 CD59 HUWE1 SBNO1 CAPN2 GAMT GLRX RGS16 RIN2 MET SMPDL3B BARX1 RFFL SLC8A1 CKB ATP6AP2 IHH HOXB1 ERCC1 CDH11 SPNS2 SLITRK2 PERP MYL9 IER5 MTCH2 RHOB BUB1 GNG8 MAP3K20 P4HA1 COX7C CUBN TFPI2 ESRP1 CHST15 USP34 PCBP1 RAB11FIP1 TMEM263 CCDC80 PPFIBP2 FIBIN RABGGTB ARL4A EHD4 DLL1 CALCRL SSBP3 LPAR4 ESF1 H2AJ TNNT1 PCNA NID2 NUTF2 JUP RPL23 BRIX1 LAMP1 RRP15 NFATC1 SYDE2 IGFBP2 MYLIP CCDC6 ECSCR YTHDF1 HUNK COL9A3 SPTBN1 MMRN1 ADAMTS19 DUSP6 SND1 DDB1 VAMP8 CAVIN1 CPEB2 COL3A1 LSAMP LIMCH1 RHOBTB3 COL4A5 PIP4K2A PPIB ZNF428 MAP3K1 MYL3 RGS2 SEMA3C GPRC5B BEX5 FAM89A CTSB PCDH7 STXBP2 SMLR1 STARD10 HOXA9 LUM NRBP2 FN1 GNB4 NGF HDAC7 P4HB TEK ITGB1 PTCH1 PDCD4 UGP2 VEGFA EVI5 GNPDA1 RPS20 HHIP PUM3 HK1 PDIA4 FBN1 RANBP1 MFGE8 EZR EFNB2 MAST4 PNP KLHL4 ETS1 SYT6 ACKR3 PKP3 RIPOR2 FZD10 MGAT5B SLC2A1 KLHL23 CALU SYNPO2 EXOSC8 ARL4C MGAT5 MDFI NEFH RGS4 YAP1 RGS5 ADAMTS18 SLC16A3 INPP1 STMN2 ROR1 SLC25A1 TAOK3 METTL9 PITX1 MRPL11 GPX3 YBX1 TCIM ANGPT1 GADD45G NRN1 GSTA1 TRIB3 PRMT1 MAP3K11 MMP2 CYB5D1 DNAJC1 FHL3 ARF4 NUCKS1 PLAAT3 EGLN1 SMURF2 DPP4 NET1 PNPT1 ERP29 HINT3 DMD UQCRHL TPD52L1 SPATA7 TXNIP PDGFRA PRKCE CMTM4 TM2D2 IFITM1 PHC1 CLDN7 UCHL1 PAPSS1 AFDN MMD EFCAB14 ANKRD12 LARGE2 USP28 SLTM ABL2 B2M SPTSSA NCALD GAD1 TSPAN4 SOWAHD PDIA5 FAM162A KLF6 GLTP AP3D1 SNRK SSX2IP PPIP5K2 MYL6 NDUFA6 LYAR SECISBP2L TMSB4X OSTC CD81 BAX FLI1 SOX2 ATP5IF1 FAM20A STMN1 GDF3 MDM2 DPPA4 DIPK1B RAP1B TTC3 FGFR1 SLC7A3 MMAB ADRB3 PBDC1 MIF PRRX1 ENG GLUL HADHB CYRIA CD44 SFRP1 ITGA9 STRBP RAB11FIP4 FAM20C SPRY1 PRELID1 SNAI1 F11R TPM2 RYK SPHK2 DDAH2 PLPP3 STT3B COPS8 MCHR1 LIPH SERINC3 ARL9 AK4 CD9 MT-ND3 GLIS3 WDR1 HEXIM1 COL6A1 TRIM55 PIM1 HS3ST1 HSPG2 CELF2 KHDRBS3 RPS11 EIF5A PTTG1IP ROCK2 SLC7A8 MGST3 SSR1 ARHGEF3 RRM1 SAT1 EIF4EBP1 CADPS CLIC1 WWTR1 ZNF765 GSN HMGB2 ODC1 COX17 TMEM37 FUT8 TMCC3 TIE1 FGFR3 PDE4D SOX7 RAB5B TSC22D1 RGMA SRGAP2 BAMBI TMEM65 SPINT1 COL9A2 GBP4 SEM1 LRPAP1 PTPRA OAF FAM184A CLEC11A RSRP1 THY1 SKIL KDELR2 FMR1 GAS1 MAX LSR POU2F2 USP22 PCDH12 EPS8L2 FGFR2 PAFAH1B1 CASP8 ARHGAP32 EPRS1 MCM3 TIAM1 CAPRIN2 UBE2T EPHB3 MID1IP1 VGLL4 MAD2L1 GNG2 SPINT2 PRIMA1 PTGR1 COL26A1 ANP32E AGPAT2 BMP6 SELENOM RPL36A SPRING1 POU5F1B HEG1 EGFLAM SEPHS2 AZIN1 BHMT ANO1 HGF PDE5A WHRN S100A14 SH2B3 PABPC1 LOXL2 REST FADS2 HLA-A MBNL3 RAB15 GPR160 SMC2 RPL10L HMGB1 SMAGP POLR2I RAB5C CSNK2A3 HSD17B12 HDDC2 LANCL1 CNMD LAPTM4B FGF19 RHOU SNX5 PLXNA2 MYL12A CCND2 LINGO1 CTSE PPFIBP1 LSM2 SLC15A1 TIMP2 SH2D4A ADGRG1 SHE BCAR1 SWI5 MRS2 GRINA SOSTDC1 SNRPN TPM4 DAB2 FDX1 NUCB2 SALL4 PHF3 HOXC6 TGIF1 PRKAR1A LRP11 CDYL SLC38A1 LPGAT1 PIH1D1 TMED4 P2RY1 ABCA7 COMT EGR1 TAL2 ANXA1 MDK ILRUN HELZ HOXB2 PHLDA3 GALNT6 RAB1A TRAPPC6A FNDC3B ANXA6 FAM78A ASPH SERINC5 SEC61B HEY1 PGF GABRP TMBIM6 ISL1 GNAS ATP5MC1 PCOLCE MANF ABLIM1 FGFBP3 COMMD6 WNT5B MAT2A CTSL TNC SERF2 HLTF DEFB1 TRIM33 TMEM170A DUSP5 NAV2 DDX3X SYNE2 FNDC4 GJA5 MED8 PIK3C2A FMN2 TNS1 RC3H2 GDF15 AMDHD2 RPS7 PPM1F ADRM1 DERA SLC27A3 FRMD4A ATP6V1G1 PRKAB2 TLN2 ALDH6A1 BLVRB PLAGL1 NDUFS6 TBC1D1 UNG DLL4 ARHGAP24 PEBP1 RAB3B CST4 EMILIN1 CUX1 JAK1 REXO2 IRX1 NUDT4 HNRNPCL1 SGCD SKA2 DENND2C COTL1 AFAP1L2 ATP2B4 IGFBP6 CYP27A1 SP8 PGM1 TAF10 DYRK4 HNF1B MEST S100A11 MGST1 FKBP10 FRMD6 TFAP2C ABCG2 MSH2 COL1A2 SCAP PCYT2 CCDC85B LAMB1 AUTS2 DDR2 GJA4 TET1 EIF4A1 NPW PLOD2 COX5B GPR4 UBE2B DUT MEF2A MAN1A1 AMHR2 SOX15 DKK2 FRZB NPM1 ANKRD18B MXD4 PXDN CALD1 CRIPTO IVNS1ABP RPN1 SAMSN1 AGRN SMS SPIN4 OGA TLNRD1 RALGPS2 POMP FTH1 CSNK1A1 TMEM256 ATP2B1 SOCS3 NDUFS5 TMEM165 CORO1B FAM124B CDX2 HELLS CRB3 CHD3 PSTPIP2 ACTA2 LYPD6B RPS23 NQO1 TTR TPM1 DACT3 KLF3 BCL11A RABL6 HACD1 H4C3 IGSF8 DRC11 LHFPL2 SLC4A2 HEXA NACC1 SSB ABHD12B CCDC169 EDIL3 NALF2 SPATA6 TDP2 TGFBR3 BDNF DGKH GNAI1 ANXA2 SLC39A6 ROMO1 TIMP1 SALL1 PSMC3 CSGALNACT1 CAMK2N1 RRM2 SLC7A5 KLF4 TMEM123 MLXIP FBLN1 PBX1 SEMA6D SLC2A3 MACF1 CMTM3 MYL12B PLOD1 GAL PLEKHA4 RBM8A DDX18 RPL28 ANXA3 HAPLN3 SORD PAMR1 L1TD1 APOC3 IFI6 PALLD HOXA7 SLC36A1 ABHD5 FJX1 CDK17 RUNX1T1 BRI3 CACYBP MYO1B NRXN3 FAM114A1 SLC22A23 PRSS35 SLC19A3 RASSF7 PHACTR2 NME1 COL27A1 PCP4 SNRPE MYEF2 KMT2C PAM KLHL9 SSR2 MRPL40 EPHA2 TIMCC B4GALT1 GPX2 NECTIN2 NPNT HOXB7 FAM111B FDPS PCCA ENC1 CALM3 USO1 PAK1 SLC23A2 ASXL3 FLRT2 TMPRSS11E TAGLN2 ID1 PLCL1 PRLR ARID3B RNF7 AMIGO2 CRB2 NPR1 RAI14 WIPF1 GPC4 UBASH3B FBXO2 EBPL KANK1 ATP5F1B PLBD1 ADI1 GSTA4 TGIF2 CRH HSPA12A TNFRSF12A CSF1 ATP1B1 PCDH17 CCT3 USP9X DSG2 SRGAP3 SKAP2 TRIM11 SIPA1L2 VAPA EPHA4 JARID2 SLC60A2 APLNR PIM2 BMP7 PNISR GNRH2 EOGT CDC42SE1 SNAI2 COL4A1 EFEMP2 CCND1 STEAP1 ABI3 SLC39A2 NOS3 EMP2 FLNB HNRNPA3 ACAA1 UGT8 GM2A NDUFA3 ECI2 AKAP9 DLL3 CAV1 PRR13 MRC2 LBH PPM1H ALDH2 PSMA7 ADGRL1 TRPC6 SDC4 LBR TCF7 NODAL CTBP2 CFAP298 COL5A2 CAVIN3 ADGRA2 PLVAP TMEM205 NPY CTHRC1 HES4 SEPHS1 RSPO3 MEIS2 B3GNT7 SMPD1 HOXB4 VWA1 NRP2 PRKCH AP2S1 ATP6V1C2 H2AZ1 PDLIM5 FLT1 RNH1 RXRA COX20 IMPDH2 KIF5C NR6A1 CEBPZ EPCAM PFKFB3 RBMS1 LRP1 CA12 ANXA4 SUSD6 RAB32 AKAP19 EMC10 PEAR1 MXRA8 IDI1 NICOL1 FAM107B SALL3 CENPW COL6A3 NACA2 EPB41L2 EEIG2 IKBIP HPSE NUAK1 PRSS23 SLC7A7 PAPPA OSBPL3 NTRK2 TNFRSF11A CDK6 AOPEP KIF1C FXYD6 ITGA6 HOXC4 RBM24 RPS19 WDHD1 TWIST1 TCAF1 KRT19 MPC2 HMOX1 PEG10 LAMA1 FIGN ABCA1 DLC1 RBMS3 EFEMP1 ICAM2 ZAP70 PDE4B MAGOH HLA-E PELI1 NBPF12 LRP6 JUND LRRN1 HAND1 HSPB1 AGPAT1 PCYOX1 PCDH9 ACTR3 PPP1R2 ACTC1 GLDC TECRL VTCN1 TEAD1 DPY30 ST13 FADS3 PIM3 ECM1 MRPS26 ITGA1 RPL15 RPL24 HES1 GALM ACTN4 UPF3B PHETA1 RARRES2 KDM5B CREB3L1 INKA1 HOXB3 CD74 FOXG1 NRROS RHOJ TULP4 RASSF6 SPATS2L EDN1 PGRMC1 PROM1 PODXL HES6 HMGA1 TWF1 NMNAT2 MAGED2 FABP5 ARF6 EIF4EBP2 PITX2 TCEA1 DYNLL2 CDA TPD52 FLVCR1 RAP1A FOXC1 PINK1 PLIN2 RAB17 BEX1 TRIM44 CD1D FZD4 CSRP2 CRHBP CSRP1 TMEM255B SCG3 BTBD3 IFT57 TACC1 SRSF7 GRHL1 MCFD2 RRAS2 CLDN4 H2AC8 TGM2 CLIC4 CAST ALPL FST TBX15 COPS6 CLEC1B SINHCAF SLC7A11 HLA-B MBP TCHP CORO2A MCM5 SLC29A1 RTL8C TRIM27 LYL1 ATP5PD CLEC14A BTG2 SHROOM3 ORC6 SLK ZEB1 VRTN RPN2 UQCRH PCSK9 WSB1 BCAT1 UNC5B FKBP3 INHBA RNF187 DHX15 SGPP1 CD177 SERBP1 CENPV DLG3 ATP5MC2 STAB1 EGFL7 DLGAP4 TTN SLC39A1 HOXA10 PRCP FBLN2 PNRC1 CHD1L LEPROT FOXN3 FLT4 SMARCA2 AMOT HSPD1 NKD1 EIF5 MYO6 HSPE1 OBSL1 ZDHHC12 IGF1 FTL CD109 RORA TSPAN3 SNRPB CASK PLS3 CTNNB1 NFIX CCN1 SUDS3 SHISAL2B CTSD ADISSP TMA16 GNA12 KRTCAP3 AKR1B10 MDN1 PLPP2 DSTN TUBA1B HOOK2 SLC44A2 TNRC6B H2AX FAH RPL36AL CTNNA1 URAD PTK7 SNX3 COL16A1 PSAP COL6A2 SLC39A10 MT1E AKR1A1 WWC2 FMOD NASP PDCD5 CBR1 RACK1 SMAD9 IGDCC3 SP5 TNFAIP8 PDE10A CAPN1 MSN CDH5 RPRM ARPP19 ECI1 PRSS8 HOXC9 SGMS1 MYADM NID1 PPDPF GPRC5C MYO5B FGF13 LRRN4 CNBP NDUFA12 ANKRD1 UACA GNL3 HAND2 MARVELD2 ITPRIPL2 TEAD4 SLC27A6 NPM3 CLCF1 LAMA5 ANGPTL4 VSTM2B SQLE WASL PLAT COPA LAMA4 CBFA2T2 P2RY6 AFP IFI16 CYP2S1 SRPRA APOE LIX1 SH3PXD2A ZSCAN10 SFN RGS13 RPS14 PDIA6 ACOT13 EHD1 OCIAD2 LAPTM5 DAZAP2 GMNN TP53I11 MIS18BP1 IQGAP1 DDX1 LIMA1 FSCN1 RBPMS DPYSL3 TNIK RGMB CLDN10 VIL1 UBE2S PVR PON2 DAP MYCT1 CLCN5 MAL2 NCOA3 FAM110A AGO1 DDX21 FCGRT NTS RAPGEF5 CPNE2 CACHD1 LPIN2 RPL35 HAS2 PLK2 AP1S1 SRM C1orf105 PPP1R3B NKAIN4 TMEM144 LIFR TMEM87A AAMDC TMTC1 GABARAPL1 EVA1B PLEKHG1 OCLN PTP4A3 FOXF1 SMC3 RAB13 UNC5C GGH CENPE VSIG10 GOLGB1 DIO2 LLGL2 RPL38 IFRD1 SGIP1 TM7SF2 DDT COLEC12 RPSA KLF2 ATXN7L3B ADM CCT2 GUCY1A1 SMTNL2 MLLT3 BICDL2 IGFBP5 PABIR3 CDV3 TMBIM1 GATA2 PRDX1 CALR GATA6 GATA3 ANGPT2 SHTN1 CCM2 SEC62 UBE2D3 HSP90B1 RALA PHACTR1 TRAPPC1 KPNB1 RASD1 PIK3R1 CTNND1 NRK TRIL RAB11A NR2F1 GMFG TRIM24 ADGRV1 CDX1 HEXB ARF1 THSD1 BBX CPVL TBL1XR1 RIMS2 TRIM5 CD40 SYT7 OSBPL9 PRKCA LMNA RPS15 ANXA5 MKRN1 RAB3IP FGB FOXA1 DUSP2 NHERF1 BEX2 HPGD TOR4A FKBP2 TPST2 CTSA FOXB1 TSPAN5 RDX CD47 GALNT11 LIPG VAV3 CECR2 FRMD4B TNRC6C H2AC25 SPRY2 ADAMTSL3 SUPT16H PIN4 MMP15 ENO2 MRPL52 FOXQ1 CKAP4 GATM MFHAS1 KIF1A ZNRF3 RAN F2R ITGB5 LCP1 DAP3 NAV3 KRT17 EIF2AK1 CDKN1C AFAP1L1 TCL1A MTHFD1 PARP1 ATF3 TBX3 MYBL2 LPP CPEB4 CARHSP1 CD63 BARD1 PTEN NKX2-5 PSMD7 PRNP PYGB TMEM88 RPL27A BGN LRP1B APOC1 NFAT5 RASGRP3 GULP1 LGALS2 SLC26A2 STX7 GYPC CCT5 CBX3 CLTA RABGAP1L IFT20 APP NDUFB1 MYO1C KANK3 TCEA3 RCC2 NPC2 ATP2A2 ICAM1 TSKU HMMR HVCN1 TENT5B SRSF8 PTPRZ1 CDCA7L ESAM ARLN SRGAP1 CTPS1 RIPOR1 JTB EID1 WLS TERF1 SLC66A3 IL6ST FOXA3 QKI CREG1 CNN2 OSR1 CHEK1 AMOTL2 NUDT1 PPP1CB SALL2 HSP90AB1 DEK WDR77 TBC1D4 NHSL2 C1QTNF6 DOK4 PLD3 RCN2 GMPR PRDX6 RBM47 TNNC1 EIF4G2 GSTA2 TBX6 ZEB2 RIF1 PKN2 PAG1 CD248 ASNS WNT6 PLSCR1 SOX17 RRS1 VASH2 GASK1B RAB10 FOXP1 APLP2 LEF1 SEC61A1 ZFP36L1 EMP1 SQSTM1 NOP56 CACNA2D2 PTGES3 UBE2D2 ENDOD1 ALPK3 ST14 DOCK6 SAT2 TMSB10 HACD2 FAM169A MAP4K1 OST4 ACO1 S100A16 SCARF1 TCEAL9 ACTG2 GNG5 HYCC1 DACT1 DDOST NKX1-2 AGO2 FAU B4GALT4 FOXH1 TMEM135 PUM1 DCTN3 IGFBP3 BASP1 IFITM3 KLHDC8B PDPN CHCHD2 WFDC2 DAAM1 RASSF8 FSTL1 PA2G4 LHX1 STT3A TRIP6 CLIP1 TMEM63B MMP28 STAT5A FBN2 ALDH3A2 CALM2 SLC25A13 RMI2 MTTP AKIRIN1 HNRNPF KIAA1217 TPT1 CYTH2 RAF1 CFAP95 TSPAN13 MAP1B GAB2 MRC1 APOA2 ITPRID2 TENM3 TCF4 NLGN4X BMPER RASGRF2 C1orf198 DMKN JMJD1C ERICH1 BPNT2 SVIL CRISPLD1 ADAMTS9 MYO5C ZCCHC24 CLU PIEZO2 ASS1 GRN MESD ITPR1 GOLIM4 ZFYVE21 PSMG4 LAPTM4A ADGRL4 VAMP5 ZNF664 SELENOP BIRC5 TNFRSF1B ZNF292 ZFP36L2 CITED2 DST AGPAT3 CYP4X1 THBS2 ZPR1 SIRPA DRAM1 SNRPG IGIP EMP3 ISG15 MED15 PTAR1 BTG1 ZNF525 SLC25A3 EFNA1 UFC1 HMGA2 DCPH1 SLC20A2 NPEPPS TBC1D9 IGSF3 PRDM1 COLGALT1 SUCO PTPRB HIC2 PRR15 DNAJB6 BLOC1S1 AQP3 USP44 H3-5 SH3BGRL3 CHST9 SST NADK2 ERG28 MRPS6 EBNA1BP2 NT5DC2 DIAPH2 EEA1 KRT7 ESRRA SLC35D2 SDCCAG8 HSD17B14 HMGN5 RAB3IL1 SOX18 DAG1 ZNF761 MYO10 MTUS1 ARHGAP27 SCARB1 ELK3 ZFP42 DNAH14 MAP7 MOCS2 WIPF3 ASRGL1 TM9SF2 CSKMT DDX27 NTRK3 CMTM6 TDRP SLIRP EXOC7 PTPRM NIPA2 ETS2 LMO7 SDCBP IQGAP2 C1orf21 TAL1 SMC6 ERRFI1 FAM120A RNF24 ANTXR1 EIF3J N4BP2L2 BRWD1 SORT1 HLA-C CYCS DNAJA1 TERF2IP PCNX4 TMED3 HS2ST1 ANO10 DNAJC15 TPM3 TLE1 NEU1 RGL2 ANGPTL2 ARPC5 MANBA LNPEP ARL2 TOMM7 HEBP2 SLCO2A1 DCBLD1 CTSC H4C9 FKBP4 NRP1 CERS6 LRP2 HSPA8 CXADR C5orf24 RPL18A GPATCH4 HHEX PKIG PDLIM1 HOXB9 CERT1 HMGB3 FOXA2 RASGRP1 ABL1 WNT2 PLTP HEBP1 AP1M2 APELA PLCB4 ZNF467 RSPO2 SEMA3D JAM3 PRKAR2B GLCE COL18A1 CYBA POLR3G TMEM97 TOMM40 CCDC3 PCSK1N TCF21 DSC2 EPHX2 LPCAT1 PPIC GPR157 NT5E ARMH4 PLSCR4 CRYBG1 RGS1 SH3GLB2 BST2 DSEL ANPEP NCOA7 SEC13 HNRNPAB PRTG TNFRSF19 RPLP2 SH3TC1 SCP2 RCOR2 KDELR1 PFDN2 APCDD1 ARHGAP29 SCNN1A LDHA LMO4 RAB34 BAG2 C12orf57 TSPAN18 CRABP1 FXYD5 ART4 REEP6 MGST2 KRT8 ID4 SYT1 NAGK COL23A1 C1QBP LY6E ITM2A LPAR6 TNFRSF10D EEF1B2 CHPF CYP1B1 SOX4 TGFBI GABRA3 FBLIM1 TFAP2A LYN SLC4A8 PRKCSH STC2 TMT1A PCBD1 TDO2 SNX27 TIMP3 GPC3 ITGAV SMIM3 EPAS1 GIMAP8 HSBP1 ATP5MC3 FKBP14 MID1 KDR CDX4 TM7SF3 TFPI AEBP1 RUNX2 SMIM1 DGAT1 TSPAN14 NUDT14 GRAP SC5D ACTG1 ID3 ACVR2B PPP1R13L ERP27 MECOM EEF1A1 TNS3 MAD2L2 UBE2C MSC PJA2 RPS18 CACNA1C MDM4 DDIT4 ARFGEF1 SASH1 LIN28A AFF1 RAB25 ITM2B PAQR8 TSPAN7 CDH2 CXCL12 FGFBP1 MSX2 HMGN2 PHKA1 DHCR24 ZDHHC21 ARL6IP5 CHCHD10 CFC1 UBB KCNK12 LRRC32 VAT1L BMERB1 C12orf75 BMP4 DHTKD1 FOXO1 NOTCH1 RPL22L1 MYO9A CCDC152 KITLG MT1M DLK1 LDB2 TYMS S100A13 ARAP3 MYDGF TOP2A CGN NSA2 ST8SIA4 RPL14 MGAT1 GTF3A SOX3 ARHGAP18 RALB ZNF90 PTMS SUB1 CRYM ISM1 APOM TINAGL1 FRAS1 PARVA MITF PECAM1 MORF4L2 XKR4 STOM ECE1 TSPAN15 ZDHHC9 ARID3A PPM1N TSTD1 HAPLN1 CDCP1 LEPR TALDO1 SCGB3A2 TMEM54 SAMHD1 BNC2 SCAF11 TUSC3 CRYAB UBE2L6 CRIM1 CLTC GNG11 DTX4 ARHGAP26 MESP1 ALCAM NES LGALS8 SH3KBP1 ID2 CST3 RASSF2 ATP5PO MFNG DAD1 FGD5 SLC6A6 FAP CAMK2D CCBE1 CNKSR2 MEIS1 SMIM14 CMSS1 LARS1 TGFB2 HP1BP3 NLRP7 ZFHX3 FARP1 AIF1L PTPRN2 SHANK3 VIM LFNG ZNF703 TGFBR2 MAGED1 TRNP1 PSIP1 PDK1 UBA52 S100A6 TUBB2B CCT6A ANP32B CDH1 FKBP7 FURIN SLC25A17 BMP2 IGF2R PTPN12 NMRK2 ITGA5 COL4A6 NENF FNBP1L GALNT7 EFR3A TBX4 POU5F1 PYCARD HTATSF1 TFDP2 ZFAND6 SLC38A2 B3GNT2 TUBB2A NFIB MT1F FDFT1 SOX6 TMTC2 ABRAXAS1 EPHA7 XIAP FADS1 RPP25 TUT4 FGFR4 PFKP IGF2BP2 RNF43 NRCAM MMRN2 NAPA DBI NEDD9 ASAH1 SURF4 CRIP2 KRT16 TMEM100 B3GNT9 ENAH CDH13 CPED1 TBXT FRAT2 S100A4 RPA3 SLC25A4 HOPX BOD1L1 COL5A1 KNOP1 FERMT3 GLMP TMC8 ILK ATP13A3 SLC25A39 HOXA3 AGL OAT TMED9 PKDCC MMP14 TXN VASH1 UBXN4 DYNC1I2 FAT1 LASP1 APPL1 RPS25 NMU PTPRE ITM2C IDH1 NOPCHAP1 HOXC8 SOCS1 TMEM41B ERBB4 RPS26 PBX3 HSP90AA1 TAX1BP3 PAK3 GDPD5 ATP1A1 H3-3A SNX10 ABRACL PPP1R18 MTDH PHLDB2 NOTCH4 PLPP1 PTPN14 COL12A1 DEFA6 BCR AP1S2 KRT18 GCNT1 PDE3B CCKBR LITAF ECHDC1 DIO3 HMGCS1 NPTN APOB MVB12A S100A10 DNMT3B TM4SF1 DDIT4L FKBP1A TES TBCA FRS2 MS4A4A HDIP1 JAG1 CDH10 PHLDA1 TANC2 OLFML3 CRABP2 EIF3K PAPOLA SP6 MYOF PRXL2A SPPL2A VCAN FLRT3 CNIH4 SAMD5 SNRPF SERPINB1 CDKN1A GSTP1 PHGDH RAMP1 GAS6 EXTL3 SEC24A IDH2 SLC25A30 NCOA4 SMARCC1 LCN15 RRBP1 CALM1 CHD6 MEF2C BCL6B DLX5 PTMA C1orf115 CYP1A1 F2 DGKB SBK1 MAP4K2 MLLT11 MYCN COCH NANOS3 GSTM3 IER2 DTYMK PDLIM3 TYRO3 ZNF385A FOLR1 DYNLT3 HS6ST1 DUSP9 DKK1 PTS ARPC2 PATJ COL1A1 RAC2 CHMP2A CD93 SERPINH1 CLTB VLDLR DHX36 RPL35A TENT5A RNASET2 FOS CST1 GREB1L NECTIN4 ITLN2 RELN FOXO3 PTPRF RASGRP2 TMSB15A TRIM71 OGFRL1 HNF4A SYNGR2 CHD9 OSBPL8 LMO2 IL7R MAF RTN3 GALC SLC44A1 RND2 XAGE2 COL4A2 HABP2 MCOLN3 ACAT2 RBP1 NIFK FEN1 PSENEN TUBB6 EIF1 PMEL NEO1 NUCLEOLIN NEDD4L UBC PLAC9 ADD3 DSP USP18 PIEZO1 LTBP1 MSH6 RERG CLDN6 CEMIP2 PPP1R14A ESD ATP5MG RGS3 KALRN POLR3K EPHX1 SGK1 LMBRD1 AMOTL1 F2RL2 ZNF611 SSTR2 FLNA ANKMY2 CPD QPRT BPTF CDH3 SEMA6A PLXND1 DENND4C SNRPA1 GABRB3 DND1 SFRP2 MCC NUMB
Column: EMS143927-supplement-Supplementary_Tables.xlsx-Table_2B-Table_2B_Marker_genes_adj_p_value_0_05_in_each_integrated_cluster_as_calculated_using_Seurat_marker_analysis

Genes (41): CCDC80 POMP HAND2 TFPI2 PITX2 COL1A2 KCTD12 HS3ST1 CXCR4 TIMP3 GYPC DKK1 PRRX1 ALDH1A2 COL6A2 TENT5A TWIST1 COL5A1 NRP2 FLT1 ZEB2 COL1A1 PDPN BEX1 VIM COL3A1 PCOLCE COL4A2 S100A6 HMGA2 COL4A1 HOXA13 COL6A3 IFITM2 COL6A1 ALCAM CRHBP PHLDA2 NRP1 LGALS1 MEST
Column: EMS143927-supplement-Supplementary_Tables.xlsx-Table_2C-Table_2C_Marker_genes_adj_p_value_0_05_in_either_KDR_ALDH1A2_or_KDR_ALDH1A2_cells

Genes (6): JARID2 KRT8 ID1 SEMA6A APOE KRT18
Column: EMS143927-supplement-Supplementary_Tables.xlsx-Table_2C-Unnamed_7

Genes (1063): VAMP8 BACH2 COA7 EMP2 KCND2 OCIAD2 CXCL14 PSME3 DKK4 SERPINE2 L1TD1 MARVELD2 MAP7 ESCO1 HSD17B4 BOD1L1 LSM6 ATG5 CD9 CXXC5 RIMKLB CBR1 PIWIL2 IQGAP2 GABRP SLC38A1 PPP3CA ORC2 ZNF480 MGAT4C SOX4 CEP70 LRAT CENPE RTN3 PERP PLXDC2 MME SPRY4 LCK RAB3IP CCR7 FOXH1 SLC25A32 SERINC5 UBE2K MLF1 FZD3 BRWD1 LDHC PREX2 MAL2 RBP1 SEL1L3 ZFR2 HELLS PITHD1 ZNF33A PET117 DDX21 ARHGAP12 ZSCAN10 JUP SCGB3A2 CMC1 CLDN11 MAP4K1 DIAPH3 CFC1 CAPN6 SOHLH2 CABYR LNX2 STRBP PALB2 MB21D2 SFRP2 BRD7 FGF2 ATP11C FHDC1 SHISA2 UTP18 SACK1F AKIRIN1 PCP4L1 PDK1 SLC25A48 SMC3 TBXT CMKLR1 OPRK1 PSTPIP2 AP3B2 PAWR ZNRF3 PLSCR1 STAP2 CKMT2 SLFN13 GPR160 TSPEAR CALB1 SACK1B GRIN2A FMNL2 ST8SIA6 FAM111B RCN2 PSMD12 CYP2S1 LDB2 DHX36 TTC29 MAK16 LRRFIP1 MAGI2 COX17 SPINK5 FNBP1L KDM6A POLG2 GADD45G CAMKV LGALS3BP TBC1D4 CBLC RND2 TNS4 SNCA TPK1 IMPG1 DMD RNF144B GALNT3 PADI2 FGF19 CLDN7 TPD52 DMRTA1 SNRPN OCLN UGT3A1 KDM7A MYO5C CDC50B ID4 TMEM154 C2orf80 PGAP2 HCRTR2 NAA15 SEPHS2 SGK1 TRAF5 NOG GABRB3 FGF10 DDX6 PRKCQ GINS1 CHEK2 ANKRD1 ZNF334 DCUN1D5 POU2F3 CITED2 RASSF3 ZNF600 TET1 CDX1 DHX33 OGDHL LECT2 PPP1R2 FAM221A RND3 TRPM3 TMOD1 WNT8A CNTNAP2 PRMT6 SMPDL3B CYP26A1 GPRC5B MAGEA4 SPMIP5 GTF3A C17orf75 CKMT1A FANCF PRKX CDK12 DPY30 HAS2 TRIP10 GLB1L3 MAD2L2 WDR72 DSP SERINC3 ELF3 FAM174B PTPN2 DNAH2 PAIP2B PPAT NPY TIMP4 CHMP4C GAN PIM1 ST6GALNAC5 MET SYNE4 GFPT1 PTPN6 SYT1 POU5F1 SAMD12 SREK1IP1 PDK3 AP1M2 BACE2 SYNGR2 DAB1 MCM8 FAM20A JADE2 ID1 MACC1 LAD1 TMEM185A UGT3A2 OAS1 ZAP70 SERPINI2 DPM1 GDF3 NMU RYK MRS2 SNAI1 VAT1L C5orf58 CORO2A USP25 HVCN1 OAT SYNJ2BP ZNF578 TCL1A HOXD9 GCA NFE2L3 HOXC6 TTLL6 RHEBL1 ATF7IP2 LY75 VANGL1 JPH1 TBC1D32 ABRACL ARL9 TMEM54 AK3 STIL FAR1 C12orf56 MBTD1 ID3 CPT1A IRF6 SLC7A11 ITM2A CACHD1 WNT5A SLC39A14 TRH CHMP2B HSPH1 ITPR1 PPM1N SCO1 C18orf21 WFDC2 GABBR2 CBLN1 ENTREP1 ZBTB44 PTPN4 MAGEB3 TSGA10 KIF5C DCAF4 USP28 C1orf198 CAV1 GLTP C16orf89 SP8 TNFSF14 WNT3A SALL1 PCED1B TLCD1 COLGALT2 SUCO PLEKHG6 GCH1 RAD50 KCNG1 TDP2 PTGIS FGFBP3 MYSM1 HOMER1 ATP8B4 HCN4 UTP6 STC2 MSH2 TRIML2 NQO2 TCEAL2 DTWD2 HPS3 GLDC SLC39A10 TUBB2B SETD6 NLGN4Y HOXC10 CIMAP3 F11R RAB3B BEND4 CNTN1 ANO5 EFEMP1 RIT2 USP9Y PDHB C11orf71 DFFA ZFP42 MCC PLP1 PXYLP1 CENPU NELL2 DLG2 PPM1H BEX2 HNMT OR52A1 NANOG PTPN14 GTSF1 STK31 ESRP1 GUCY2C RNF175 LAMC2 CLDN10 SH2D4A CDH1 ABHD12B CPT1C DOCK4 TCHP ENPP5 MAGI1 SCML2 NLRP12 PCDH10 CARS2 FAM89A RBP7 SDC2 PIK3CB FGF12 CD53 ANO9 SLC15A1 KCNH5 CCDC150 EEPD1 DUSP10 CBR3 PRKD3 FNDC3A CLDN4 ACOXL ADRA2C PCSK9 EPPK1 PTK2B SLC2A3 PTGER2 PROM1 RUNX1T1 HSPA4 UBE2F DLX2 CEP15 ADAMTS16 TCL1B COCH KLKB1 CTH GRID2 NUDC PPP1CC CCND2 MED12L PPID RPF2 LGR4 CLDN23 CRIPTO RPS6KA6 PLEKHA5 C1orf115 CDX4 HOXC4 AURKC ROR2 ZNF165 ABLIM1 IFIT1 IDO1 APOBEC3G GDPD2 SKA3 IFITM1 NFE2 LSR C3orf52 PHC1 DYDC2 LYPD6B DGKE PFDN4 NSUN2 FST COX11 PRKAA2 PPP2CA EFNA1 UPF3B GCNT2 SIRT1 TMC6 ZDHHC23 PLCH1 RASEF SLC16A12 CPO XPOT OSTF1 MGST1 HSBP1 PXN KCNS3 CD74 SH2D3A TOR3A ABCG2 SERBP1 CR2 TACR1 ICA1 ANKEF1 HACL1 SLC38A9 RARG MT1G AZIN1 RASGEF1B IMPA1 CDC37L1 MARCHF1 NAT2 PSAT1 SEMA5A NTS E2F7 SORT1 TMEM123 SEMA6A RAB15 MAPK10 EPB41L4B AUNIP DMKN RDH14 DRAXIN HPGD PYCARD ARHGAP28 SCNN1A TRA2A NPFFR2 ALPL CCDC169 STEAP2 ZNF845 EIF5A2 ESCO2 HOXD8 ASS1 APH1B OVOL1 RRAS2 CRLF3 SCG3 AFF1 RLN2 KRAS USP1 ZNF793 AGTPBP1 CXCL12 NODAL SLC2A4 HPDL TUBB2A SNRPB2 DBNDD1 BPTF IGSF1 CSMD1 CCL26 UNG APOBEC3B CD24 FBN3 ZNF277 GRM4 SKA1 EGLN3 KCNH8 MPZL3 DMRT1 CHAC1 HOXC9 UBLCP1 ALPK2 PTPRZ1 XRCC2 TTC9 CGNL1 MDGA2 OSGIN2 DNAH14 TESK2 FBXO25 SP5 NEDD4L CENPH CCK KRTCAP3 TFCP2L1 AKAP9 FOXN3 EIF5B FLVCR1 DCLK1 FSD1 NFXL1 SPATA16 SMIM24 ZNF33B ALDH3A2 CCDC186 ZNF107 OFD1 SYT6 TDRKH TRDN SAV1 NMRK2 DIAPH1 KLF5 GPR83 TMEM70 TOX TNFRSF11B ZFP64 KHDRBS3 APELA PIPOX FOXF1 ANXA3 CCDC152 HMSD GABARAPL1 FGF17 MARK1 RAB17 SDR16C5 PTPN20 SERPINB2 SEMA3E DAAM1 FAR2 SCN2A CA12 PCSK1 TRIM71 TRIM37 KLF8 ARHGAP40 MPP7 BLVRA RIC3 IFNLR1 TRIM36 ACADM GNAI1 FBLIM1 A2ML1 CCDC88C CHST4 TDRD12 UNK ZNF675 CCBE1 DPPA5 MAP9 MYO6 GPHA2 GCC2 RIPK4 CAAP1 TLE1 ERICH2 TSTD1 DENR FGFBP1 ZIC2 LCP1 ITGB5 PRTG VASH2 IL15 MYCN QSER1 RNF125 CAPRIN2 RAB25 SRSF1 BCL11A TMEM74B HOOK1 RASSF8 PTBP2 LGR5 EDAR PGM1 MTHFS HOXB3 BASP1 HOXA1 ENPP1 TJP2 CRABP1 RNF19A VSNL1 CERS4 SUZ12 TMPRSS13 HPSE ERI1 HHIPL2 CCDC47 MCOLN3 SEPHS1 SKAP2 CRABP2 DNAJB6 PAX3 PDCD2L ERC2 KLHL23 HOXB2 CKMT1B ELMO1 PNO1 SUCLA2 FHL2 PRSS8 SYT4 PGRMC1 AP1S3 CPVL DCX MTCL1 LONRF1 SLC27A6 STK26 ACVR2A GRHL2 TNNI3 SIAH1 ADGRD1 VRTN STYK1 RAB39A PDE1B HNRNPM ZFP36L1 U2SURP TATDN1 CXCL5 DPPA2 GNB4 P3H2 TAGLN3 MBP NEB EGF SS18L2 URB2 CCNA1 COMT PMAIP1 HOXB5 SLC7A3 HAS3 TFAP2C CCDC141 FAM169A FOXA3 PPP1R3B MEGF10 IL17RD POLR3G TAC1 GNB5 NUB1 HHLA1 MYEF2 RAP1GAP2 SPINT2 EXOSC3 CSE1L ACSL1 PRKG1 PRUNE2 UBN2 CCDC112 SATB2 PPM1B MESP1 DSG2 LRBA SHANK2 VWDE MUC3A ITGA6 SLC38A4 DRC11 TUNAR TMEM92 SPTSSB SPATA6 ZIC3 HAND1 CDX2 SLC44A5 HERC5 MOSPD1 KDF1 RASSF9 IDH1 PSIP1 CLDN1 UNC13A CDYL AIF1L WWP1 DSCC1 NSUN7 TRAF3IP2 CCDC91 TRMT6 MAP3K9 CEBPZOS SNX10 MYCT1 PPP1R14C DKK3 EIF4A3 MDN1 AHSP ZBTB16 EOMES ESRP2 TMEM132B VSIG10 CSRP2 DGKB SLC25A39 ZNF721 CALCR ZNF518A SOX2 HACD2 SLC7A8 ARFIP1 HTATSF1 PRKCI B3GNT7 FAM124A CDCP1 FAM111A CDH3 NKD1 OLFM2 GBX2 ART5 ARL4C USP53 ADCYAP1R1 SMARCA1 GCNT1 SETD4 SLC35A3 CYP27A1 INHBE ZNF616 LBH SERPINB9 SHISA6 FTH1 PUS7 PIM2 CD226 DOCK5 DNA2 TUBA4A POLR2K NEO1 GSTO1 DIAPH2 SLC52A3 TNNT1 TDRP MAB21L1 NLGN4X SCAMP5 MARVELD3 DEK PLEKHG4B SETX ATXN7L1 MFHAS1 KLK5 PFKFB2 GRHL3 RBM47 PTBP3 VAV3 FGF13 CCNJ TNFRSF21 PRSS16 RBFOX1 ELL2 HMGN5 ZNF90 BMPER CRIP3 HLTF ESF1 BBS9 PRRG3 PPP1R1A CBX1 PNPT1 NIPA1 DPPA4 FKBP5 ADCY2 KRT19 GRB7 FOXB1 ERBB3 PIP4K2C PGM2L1 HEBP2 LSM4 ACTA1 VENTX NDRG3 BEX5 HOXB6 HOXA7 LGALS12 EMB MIXL1 FABP7 EIF4E3 PAH MFAP3L PYGL NFYB ACTR6 EDNRB IFIT2 SULT1C2 SPINT1 CD200 NOPCHAP1 CHN2 EBF2 EVA1A DAZAP1 UNC5D USP44 PYY HERC6 NAF1 RIMS2 SERPINB5 DNAH11 PTCHD1 PDE6G MBNL3 ATP1B2 ST14 IGFBP4 EPHA1 NUDT15 PRDM14 SAMHD1 RB1CC1 ITGAM USP36 FAM135A DNAJC2 TAF4B TCF7 RIGI UCHL3 DUSP5 EPCAM FGF4 ANKS6 MT1F CYP2B6 TMEM170A OIP5 SLCO2A1 METTL8 GRB14 TFDP2 KIF1A GAL FAM3C SH3BGRL2 HSPB8 TGFA TNFSF15 PHF20 TFAP2A CDS1 TIGD4 DTX3L CD1D TRPC7 TLK2 CDA ATAD5 GSTO2 HOXA3 GLIPR1L1 PDLIM1 RBM46 C4orf51 GJC1 KCTD14 SLC18B1 TXN WNT5B GDAP1 MT1X FAAH2 RAB39B SHISA9 TMCO4 CAMKK2 DCTPP1 TUFT1 NHSL1 ALDH1A3 DUT PSMB8 SLC12A2 ERICH1 GRIK3 SHMT1 MTX2 PPP2R5A RIPK2 AGL ASB5 APOBEC3D HOXC8 CEBPZ LARP7 PMEL TGIF2 RASL11B NOS2 TNRC6C NIPA2 NKAIN2 FZD5 TMEM125 SP7 KITLG PPL SLC7A14 CRLF1 SP6 MREG PRLR FABP5 GAD1 DDX25 SLCO1A2 ARFGEF3 ZIC5 SALL4 VGLL3 CCDC160 ASNS ANKRD55 ID2 HOXA5 ADGRL1 UBXN2B TTC39C UGP2 TXLNG XKRX CDCA2 CLDN6 GABRA5 SMC6 CHST9 ACSL3 MNS1 SLC2A1 KCNJ6 WIPF3 DNMT3B ADAMTS19 MICU2
Column: EMS143927-supplement-Supplementary_Tables.xlsx-Table_3B-Table_3B_Genes_differentially_expressed_adj_p_value_0_05_between_WNTd_KDR_CXCR4_and_WNTd_KDR_CXCR4-_cells

Paper: PMC9109599 (part 1 of 4)
